Paper: PMC8239145
Source: Rummagene, which extracts columns of genes from supplementary tables. Genes are given as human symbols even where the study used another organism, and not in the table's order.

Column: fmed-08-686885.nxml--Gene
Caption: (Supplementary Figure 1A). The prognosis correlation coefficient of each gene in HRGS was determined (**Table 1**)  Twelve-Gene hypoxia signatureTNFAIP8ORAI3MINPP1MBTD1TRAF3CYB5R3ZBTB44CASP6DTX3LFAM117BPRELID2IRF1
Genes (12): TNFAIP8 CYB5R3 ZBTB44 FAM117B CASP6 PRELID2 ORAI3 DTX3L IRF1 MBTD1 TRAF3 MINPP1
